Paper: PMC10243988
Gene lists read by software from the paper's tables and supplementary files (Rummagene). Names were converted to human gene symbols, whatever the organism studied; row order is not kept.

Column: vdad060.pdf-4-ATMARID1A
Genes (10): KAT6A TSC2 PIK3R1 NRAS RB1 MDM2 PMS2 MUTYH DAXX TSC1
